Paper: PMC4347561
Gene lists read by software from the paper's tables and supplementary files (Rummagene). Names were converted to human gene symbols, whatever the organism studied; row order is not kept.

Column: 12864_2015_Article_1231.pdf-1-Name
Genes (14): STARD4 TGM4 CCL4 CD44 FABP4 APOA1 MMP1 GSTA3 TNFAIP3 KLF2 HAS2 INSIG1 GAPDH IGFBP7

Column: 12864_2015_Article_1231.pdf-6-Unnamed_0
Genes (11): INSIG1 CD44 TGM4 MMP1 APOA1 GSTA3 IGFBP7 HAS2 STARD4 TNFAIP3 KLF2

Column: 12864_2015_1231_MOESM5_ESM.xlsx-Over_expressed_in_DMIOA-Unnamed_2
Genes (82): BCO1 CD36 PODXL LOX NACC2 HTR2A FADS2 CLEC3A TSPAN7 CCN1 PTN RCAN1 ADAMTSL2 MSMO1 AACS NCALD DIO2 SEMA3C ADAMTS2 MXRA8 FABP5 MATN3 FAM180A HPX RDH12 DEPDC1 VIPR2 DHCR7 KCTD12 HMGCS1 SVEP1 LFNG PMP2 AGTR2 STARD4 OLFML2B ACE HSD17B7 SLC13A4 GPC1 HMGCR HPGD CSNK1G1 RERG DHCR24 RLN3 FDPS NSDHL TMEM61 ITGA8 TRABD2A SQLE ABCC9 EDN2 COBLL1 IDI1 GLT8D2 COL14A1 AQP1 CP SFRP2 LRRC17 SLC16A10 CYTL1 COL8A1 AVPR2 SNTB1 NIM1K PIK3R1 TGM4 INSIG1 AR FGF7 FGFR3 FDFT1 WDFY4 LSS PPP2R3A EPB41L3 CPM OGN HSPA12A

Column: 12864_2015_1231_MOESM2_ESM.xlsx-Sheet1-List_of_genes_upregulated_in_cells_treated_with_DMIOA_relative_to_control_cells
Genes (390): TBC1D8 ERAP1 CPM SH3BP2 PTX3 CXCL14 GPR20 IDS ITGB1BP1 ABCD2 C7 INTS6 DHTKD1 MGAT3 CHRDL2 EIF5 ANO6 CYP27C1 GGT7 HMOX1 RASGRP3 SLC30A5 COQ8A EPHX2 DOCK11 GPC1 ARG2 CA9 LGR5 TPCN1 NMNAT3 KDSR TIA1 TPST1 CD247 KRT15 NFIL3 ARRDC3 MCM4 SLC13A4 LY75 RAD54B HNMT SLC1A6 ATIC TBC1D4 RASD1 IL13RA1 RAB30 WDFY2 IL1RAP SMOX RET TSC22D1 EBF1 NFIB SNTB1 RPL35A CYP1B1 FDFT1 OLFM1 SAXO1 KCNK5 HLF PODXL MRPS6 TAT TPD52 FAHD2A PPIF NAMPT DHCR7 ABHD12 MAN1A1 PEX6 NT5DC2 CPNE8 HPGD CYP46A1 VTN RFFL MGLL CD81 DISP1 MMP1 HTRA1 APOA1 PTPRK ACOT13 BLTP3B SOD3 NPL RPL29 PNPLA8 CREG2 CCBE1 SLC25A29 PTGR1 ZFAND4 APLF CEP70 IL33R PLPP1 FGFRL1 IL1R1 DEPDC1 ACVR2A MATN3 ST6GAL1 PROK2 MT4 IL4R GUCY1A2 SPATS2L CPAMD8 SOAT1 RGS2 GLUL DGCR2 SEMA6D PLPP3 RASL11A ATP1B1 RPIA LPIN1 SESN3 CKB SPRY2 ZNRF2 ELL LOXL1 MPP1 GSTT1 SFRP2 CLU ZCCHC24 LRRC17 GFPT2 PDE1A CYB5A TDP2 FABP5 FAM20C MAPK8IP3 PLBD2 COLEC12 LAMB1 SIRT5 PTGFRN CD36 PRCP TPT1 BCKDHB SOCS3 SNAI2 ABTB3 AGTRAP RPS6KA1 ADH1C OLFML2B PRRX1 TMEM100 GRIA1 CYP2D6 COL14A1 NSMAF CEBPB ZCCHC2 RAD51B NRP1 PLCB1 BAMBI DDHD1 FZD4 NPR3 GPX3 LAMA2 ALDH1A3 FAM76B GDPD5 WIPI1 ADAMTS9 LPAR1 HAUS6 CAMK2G ENPP2 HIPK2 FABP4 EAF2 RLN3 HIF1A HADHA SMARCA4 GRAMD4 LUC7L3 RASSF8 LHFPL5 CRISPLD1 PPP3CA SOCS1 SIK1 PTGER4 PDXK TNFAIP6 EXD2 CBFB P3H2 NUDT6 ETS1 CAV1 SASS6 HTRA3 MAP3K8 SCG3 EDNRB LRRC3B EDNRA GALNT5 KIF21A GLI3 ADAMTS2 BNIP3 WLS CIDEC HHEX EBF3 FHL2 SLC45A4 PYGB NPEPPS TNK2 FABP3 PDCD4 PITX1 JUN SH3BP5 HTR2A SULF2 RAMP1 NR4A2 KDM4A ANO1 TMEM64 SNX25 AVP ITGA8 IDI1 ISM1 VWA1 MXRA5 CNDP2 SLC6A6 ADM HADHB ANKRD10 SVEP1 NCOA1 F13A1 SULF1 OGN CENPV FRMPD4 BRD2 SH3BGRL GABBR2 RNF166 IL13RA2 MPPED1 DDT TLL1 SLC43A2 PDGFRA CAPN2 LCN8 STAT5B RPL21 ID1 POLD3 RBM5 NELL2 NCALD PTGR2 STC2 ABCA8 NFKBIA CRISPLD2 FITM2 ZBTB16 CEP95 ADAM22 WT1 DNAH12 NFKBIZ GLIS1 PLIN2 TALDO1 RNPEP NIM1K SYBU KCTD12 SAMD12 CDH4 RIC8A FKBP5 DACH1 IQGAP2 BANP PHACTR2 AGTR1 AVPR2 HAS2 CCDC3 SLC13A3 CKS1B SPP1 GCHFR PAPSS2 CMBL AGTR2 DHCR24 SLC16A9 MMP23B DENND2C OSGIN1 TENT5A FGFR3 PTGER3 MT3 RCAN1 TULP1 RPL22L1 ARHGAP18 TRABD2A ENOX1 NPNT DENND2A VEGFD FAM13A AHCY TMEM196 C1R KRT19 OIT3 JSRP1 DCX MCRIP2 USP48 HNRNPDL GREM1 COL6A3 SNN PALD1 SELENOP BMAL1 HPX MTUS2 SESN1 IL36R KIAA1958 NID1 EPB41L3 TFPI2 HSD17B7 ASB9 LFNG PMP2 CLEC3A ETNPPL S1PR3 SAT1 CA2 ALDH3A2 GTF2IRD1 ACE PDE3B TNFRSF1A FGFR2 RPS14 PTGFR NOS2 RDH10 HOXA3 MAPK12 PDK4 ZNF385D RAB36 PTMS ENTPD1 NECAB1 MAFB

Column: 12864_2015_1231_MOESM1_ESM.xlsx-List_of_genes_up_regulated_in_c-List_of_genes_up_regulated_in_control_cells_compared_to_DMIOA_treated_cells
Genes (653): MFSD6 MERTK KIAA1328 ARL6 KIAA0408 SMPDL3A SLC44A3 SCX ALCAM CACNA1C APBB1IP IGFBP7 LTBP1 PINLYP TNFRSF8 SLC10A4 GNG2 IL6 DOK2 MYCN MYOM2 SYNC KCNK2 EFEMP1 IQGAP1 MSRB3 EIF5B SNX5 LINGO1 PKP2 B4GALT6 NINJ2 CD44 DKK3 CHORDC1 MSN PPP1R3B PCBD1 METTL21A EPHX4 ABCB10 EPB41 HSPD1 FBLN5 MYO6 CD9 ENTREP2 SPECC1 TGM2 ANXA6 DCK PALLD ASRGL1 NOP14 BHLHE40 SFRP4 PARP8 PIK3CD TOX3 CRIP2 SPATS2 CAPN9 POSTN EPB41L2 CYRIA ALAS1 ASS1 CES1 DYNLL2 OLFM3 PAK1 MGAT4B PDP1 ADCY2 GPR176 CYP24A1 ST7 TPPP ELMO1 CDK2AP1 HSBP1L1 JPH1 CHKA LMNA EPHX1 TUFT1 XPNPEP1 MFSD2A FRZB AKAP1 PDGFD CMKLR2 ADPGK TNIK TRPC4 CLVS2 ANKH ACBD5 KIAA0040 MYH9 LRBA CRYL1 N4BP2L1 KIFC3 SORBS1 PTER NALCN RALGPS2 SPON2 UNC50 SOCS4 NTN4 SDR16C5 FGF9 TRIM24 ANKRD44 DMD DNAJA4 EIF2AK4 TRPC1 KIF25 SCHIP1 TRPC6 CDKN2B SMARCAL1 DTNA MAT1A PRR5L SIPA1L2 CNN2 CTTNBP2NL TSPAN2 PBX3 PIK3R3 ANKRD1 FOXC2 FBN2 KCNMB2 CCN2 ADHFE1 ANKS1B JMJD7 UACA SLC35E3 KIF5C JAKMIP2 FGL1 TACC1 E2F7 FKBP6 ARPC1B SRPK2 LAMA3 SMKR1 PTP4A3 IRAG1 AVEN PISD DNER ABRAXAS1 SACS PHYKPL TMEM43 MTSS1 STX7 TTR C2CD2 BST1 ARL4A RPS14 HSPB1 SLC9A9 CKAP5 KIF9 UNC5C ACTR3 KCNMB1 TLR3 PPP2R3B PLXNA2 INHBA KCNMA1 FEZ1 DDX59 NCF2 TAF4B MAPK13 PIK3C2A LRRC8C IL16 SMOC1 PPM1K JUP EZR RGS7BP SGK3 IL18 RASSF3 SYNM COBLL1 IRAG2 TCTN1 MAP2 SDAD1 RUNDC3B RGS14 IGF1 ARL9 PCSK6 CHMP4C TEC MAP3K20 SETD7 PI16 FST CDH2 CILP CLMN CEP104 SNAP91 MYLK CSRP2 DIO2 RYR2 CLEC3B BOK COMTD1 NBL1 OSBPL3 GNPTAB THYN1 SOX8 PLAAT1 ASXL3 MMP16 GALNT16 REXO1 FAH DRC8 GASK1B PDLIM5 VOPP1 PNPLA4 RASL11B NACAD SCIN ZNF622 S100A4 ST3GAL5 MYBL1 SORBS2 MFAP5 FGD3 LIMK2 ATP6V1B2 SEMA3D F3 ZDHHC2 RABGAP1L YWHAH PTPRC TTLL1 LONRF1 RNF2 FXYD6 ABCG2 TUBB2B FSBP NIBAN2 SPATA1 PTPRQ PALS1 PLEKHB2 NPAS3 TNS3 ECHDC3 PARD3B NCF1 MAPRE2 C1QTNF4 VSTM4 ADAM33 DCLRE1A TAGLN NCS1 AKTIP RAI14 VEGFC FHL1 NOTUM SPI1 KLHL7 TGFB3 EMG1 OTULINL FZD3 GRHPR SACK1D QDPR KCNK1 B3GNT2 PRKG1 FRY SPTBN5 COQ10B JMY TPM1 IFT43 SLC17A9 NCF4 RIN3 MCOLN2 RAB8A RAMP3 TMEM47 STEAP1 ENKUR HDAC11 MAFF RGS3 ASB2 TUBA1C PIM3 PLEKHO1 MAGI1 TNFRSF11B BMP6 KDM4C COL8A2 PCSK5 GLYR1 HDAC9 SNCAIP C1QTNF12 MGAT4A NEK7 LRRC20 HAGH LRRC8D DCLK1 CYB5R3 ACTA1 MPP7 PHLDB1 PLEKHA3 FERMT2 JAM2 TOM1L1 LYN AFAP1 SGCG PIGQ FOXO1 PM20D1 SNRNP48 TMEM63A PIEZO2 FOLH1 ITGAV MATCAP2 CAMK1G KLF2 FAM20A MCUB KLF6 DNAAF11 JCAD NAV3 SMURF2 MDK PARP4 CCDC14 SKIL PLPP5 RHOC CDC73 DAPK1 NEXN LIPA HPRT1 ACSBG1 LMCD1 STXBP6 PTCHD3 CLDN5 CSRP1 PALM2AKAP2 ARHGEF28 HDGFL3 CREB3L2 ACTG2 AMOTL2 MYO1E RBPMS HTR2B HSF2 CALD1 TDRD1 VNN1 LGALS3 CCN4 GLDC BBOX1 ADAMTS6 RFK LMO7 CDH5 COL8A1 SLC30A5 CHPT1 DOCK10 LDB2 DUSP6 ARHGAP15 GRIA2 GSN IRX2 CASP3 ACTL6A POLR3A NAPEPLD PHKA2 CDH13 ADAMTSL1 FAP GRAMD1C GSDME NDE1 FILIP1 ST8SIA4 HOMER1 TTC7B LRSAM1 BDNF EXOSC8 ALOX5 CNN1 IFT22 MBTPS2 RBM38 SERHL2 EIF5A2 EFNB2 OXCT1 SLC25A15 PKN3 ARVCF SLIT2 FAT1 FNDC5 SLC12A2 HES1 FGF18 APBB2 CFL2 PAWR NUDT14 CLIC4 ANGPT2 TENM4 GCG PDLIM1 DHFR DUSP5 NEDD9 ATP2B2 NUP37 ITGB3 DAP RAPGEF5 SLC6A15 GLIS3 SEC14L1 SH3RF3 CTH CDH11 PRKX ATP10A IKBIP PCDH9 ASPN SLC5A1 ITPR1 ADAMTS13 SREK1IP1 GNAZ PLEKHO2 RASGRF2 GLT1D1 ATP2B1 MID1 MACF1 UNC5B PIM1 COL11A1 MAP1A DERA HACD2 MEOX2 FABP7 RORA PHLDA2 FRMD3 SIPA1L1 RFTN2 PLA2G12A ZNHIT6 PDZRN3 SYNJ2 WDR1 PDLIM7 FBXO32 SMYD2 OC90 LY96 RUSC2 MITF LYVE1 ITPRID2 FAAH GPT2 HIGD1A GPR34 BPI CSGALNACT1 TPST2 PMEPA1 SHROOM1 DGKB APCDD1L MTAP ADAMTSL3 ARNT2 HOPX PXDN COL27A1 PTPN3 ITFG1 ITGB5 CALML4 CENPF SNAPC5 ZBTB38 DOK7 GRK5 SEMA3A PMP22 NES CNTN4 ADRA1B ADSS2 GK5 CD38 MXRA7 FHOD3 MYL9 TPM2 HSPA2 GALM SDC1 PPAT RERGL MYH15 MKX PODN AK3 ARHGAP24 ETV1 CTHRC1 EGR1 KHDRBS2 NCKAP5 TPM3 CDC42SE2 EPHA2 ITGA11 SERPINI1 TRABD2B TMEM200A LSAMP MAFK GALNT7 KALRN LPAR6 TCP11L1 TMEFF2 ENPP3 ITGA6 TRIB2 TRAK1 CLXN CHN1 GLIPR2 CHN2 ARHGDIG ADAM28 GJC1 PYCR2 PPP1R9B MAGI2 MYO9B ADSS1 WWC2 GLT8D2 ASPH ITGA4 DRAM1 TMEM116 PKIA STK39 EDIL3 DNAJB6 ANK2 RNASET2 NSG1 KCTD10 ZAR1 TOM1 EMP1 GAD2 DBNDD2 MND1 KCTD7 NTF3 MYOCD PPFIA2 CDO1 MYO1H ARPC1A SLC9B2 NSUN5 CCK DSTN RGS1 CMTM4 TENM2 FBXO6 MUSTN1 HS1BP3 MTX3 SRPX HSD17B11 UCHL1 GADD45B EPM2A TCEANC STX17 CFAP36 FAM107B TNFSF15 HECW1 EPHB6 FIBIN

Column: 12864_2015_1231_MOESM6_ESM.xlsx-Over_expressed_in_DMIOA_20S-List_of_genes_over_expressed_in_cells_treated_with_DMIOA_20S_compared_with_those_treated_with_DMIOA_alone_Fold_change_2
Genes (103): EFNB2 CX3CL1 ADORA2B IL36R CSF3 TNIP1 TNIP2 HPS5 CYP1B1 ABCC3 PACS2 CCK NGF MT4 PTPN5 IL1B CYP4V2 FBXO32 CD44 PLXNA2 STEAP4 DUSP6 CELF2 VNN1 SCIN PIM3 TNFAIP3 HTRA3 ETV4 GAB2 DUSP5 UGT2A3 NFKBIA CRIP2 TNFSF15 ETV5 RASGEF1B EGR1 GSTA3 CYFIP2 RUNDC3B TMEM116 CCL20 TFPI SQSTM1 SH3BP2 CHMP4C NES PDE1A RAMP3 ACOD1 FRY SCARA5 CYP3A7 CYP3A4 ZFAND2A MTAP VCAM1 KLF6 CERT1 AHNAK2 NAV2 TENM2 RIPK2 MT3 CDKN2B CLIC2 MTUS2 DUSP1 POSTN MYLIP RASSF2 RHOQ DRAM1 SPON2 ETV1 CSGALNACT1 TPPP LZTS3 NIPSNAP3A LHFPL2 LMO2 PALM2AKAP2 ANK2 RASGRP3 NFKBIZ UGCG CORO2A TEC ZPLD1 DCBLD1 GK5 ABLIM1 SDCCAG8 PLXNC1 RGS1 VLDLR SLC13A3 ACSBG2 ETS1 KLF2 MAOA TPPP3
